Source: Rummagene, which extracts columns of genes from supplementary tables. Genes are given as human symbols even where the study used another organism, and not in the table's order.

Genes (134): PCYOX1 HMGB1 CST3 MSH6 GOLGA8B TCOF1 USP39 RRP1B ETV4 RCC1 TOP1 CHAMP1 ZFYVE1 TMEM59 KPNB1 SRRM1 NUCKS1 SFPQ SRSF1 SCAF4 ARHGDIA MCMBP PRCC CDH13 PTGES3 PARP1 MDC1 UHRF1 USP10 CD63 GPS1 KIF22 PTMA TMEM97 BLTP1 TXNIP HNRNPM SERINC1 CCT5 EWSR1 DDX39A NUP188 EIF4G1 CPSF6 RNF138 ZNF142 PROSER1 WDR76 KHSRP TCERG1 PTTG1IP PTBP1 RAD23A MRPL37 CAD CALCOCO1 USP22 HSP90AB1 DIS3L CBX1 DCTPP1 MRPL4 HDGF SSRP1 CFLAR SNRPA ILF3 GMPS RFC4 HNRNPK PSAP LBR SF3B4 SRSF3 ILF2 ARID1A RBBP7 TEAD4 DNMT1 UBAP2L SGTA LRRC59 AZGP1 GSN CYB5R1 EPS8L2 LARP1 PA2G4 SLC19A1 DUT SLBP CLIP4 HMGA1 YPEL5 SF3B2 DEK POM121C SART3 SKA3 HCFC1 NPRL3 RGS2 HSP90AA1 PSIP1 DMXL1 PSMD3 PPRC1 CNOT9 RBM14 EXOSC9 GNL2 NASP SMC4 MPHOSPH9 POM121 ALYREF NSD2 YPEL3 HADH TRA2B PNN STMN1 MR1 PRRC2A ANP32B HNRNPU PRPF19 NCAPD2 DLAT CHCHD4 SMARCB1 SMPD4 WBP11 RRP1
Column: 13059_2023_2963_MOESM1_ESM.xlsx-Table_S1-Table_S1_The_139-gene_signature_of_G0_arrest_The_up-_or_downregulation_status_in_G0_arrest_is_indicated_for_each_gene
Caption: us to quantify G0 arrest signals in bulk and single-cell sequenced cancer samples (Fig. **1**)  Additional file 1: Table S1. The 139-gene signature of G0 arrest. The up- or downregulation status in G0 arrest is indicated for each gene. Table S2. Summary of external G0 arrest score validation datasets. Table S3. Summary of external cancer cell line treatment response data. Table S4. Results of the signature optimisation analysis

Paper: PMC10204193
